Gene lists read by software from the paper's tables and supplementary files (Rummagene). Names were converted to human gene symbols, whatever the organism studied; row order is not kept.

Genes (24): ARG2 BST2 CCL5 CDKN1A CEBPB CXCL10 DDIT3 GBP2 IFI27 IFI44 IFI6 IFIT1 IFIT2 IFIT3 IFITM1 IL4R OAS1 OAS2 OAS3 OASL PIM2 RSAD2 SP110 TP53
Column: main.nxml--Gene
Caption: Figure 2A, of which 24 genes were identified by IPA analysis as STAT3-regulated genes (**Table 2**)  STAT3-Regulated Genes Altered in Response to Combined EAF2 and p53 Knockdown in C4-2 Prostate Cancer Cells Identified by IPAARG2BST2CCL5CDKN1ACEBPBCXCL10DDIT3GBP2IFI27IFI44IFI6IFIT1IFIT2IFIT3IFITM1IL4ROAS1OAS2OAS3OASLPIM2RSAD2SP110TP53

Genes (129): ADAM12 AHNAK2 AMT ANK2 APOL1 ARG2 BIRC3 BMERB1 BRI3BP BST2 C1S CA12 CC2D2B CCDC62 CCL5 CD302 CDC42EP2 CDKN1A CEBPB CHAC1 CPM CRYAB CSPG4 CTSK CXCL10 DDIT3 DDX60 DDX60L DNAJA4 DNAJC6 DSE E2F2 EAF2 ELOVL7 EMC9 ENOX2 F5 FBXO5 FDXR FOXD4 GATM GBP1 GBP2 GGT5 GLB1L2 GPNMB GPRC5B GRPEL2 H1-4 HABP4 HEG1 ID1 IFI27 IFI44 IFI44L IFI6 IFIT1 IFIT2 IFIT3 IFITM1 IFRD1 IL16 IL3RA IL4R ITGB4 KCNJ10 KIF21B KLF6 KLHL3 LCN2 LFNG MR1 MSMB MSX1 NLRC5 NME5 OAS1 OAS2 OAS3 OASL OBSL1 OLFM1 PAK1 PGCKA1 PHLDA3 PHLDB2 PIM2 PLA2G7 PLEKHB2 PLXND1 PROCR RAB37 RAB40A RASA4 RGS10 RIGI RND3 RNF150 RSAD2 SAMD9 SIDT1 SIRT4 SLC12A7 SLC2A3 SLC36A1 SNX10 SP110 SPA17 SPCS3 SSPN STARD5 STC1 SUSD1 SYT12 TAF1A TGFBR2 TM4SF1 TMEM163 TP53 TRIB3 TRPS1 TSC22D3 TSHZ2 TUBA3D TUBE1 UBA7 WWTR1 ZC3H6 ZNF23
Column: mmc4.xlsx-IFN-regulated_genes-analysis_by_http_interferome_its_monash_edu_au_interferome_home_jspx
Caption: analyzed by Interferome v2.01 [34]. A total of 138 genes were identified as interferon-stimulated (**Supplemental Table S4**)  Table S4.Interferon-stimulated genes identified using Interferome v2.01 analysis of RNA-seq data from C4-2 cells treated with concurrent siEAF2 and sip53

Genes (131): ADAM12 AHNAK2 AMT ANK2 APOL1 ARG2 ARHGAP23 BIRC3 BMERB1 BRI3BP BST2 C1S CA12 CC2D2B CCDC62 CCL5 CD302 CDC42EP2 CDKN1A CEBPB CHAC1 CPM CRYAB CSPG4 CTSK CXCL10 DDIT3 DDX60 DDX60L DNAJA4 DNAJC6 DSE E2F2 EAF2 ELOVL7 EMC9 ENOX2 F5 FBXO5 FDXR FOXD4 GATM GBP1 GBP2 GGT5 GLB1L2 GPNMB GPRC5B GRPEL2 H1-4 HABP4 HEG1 ID1 IFI27 IFI44 IFI44L IFI6 IFIT1 IFIT2 IFIT3 IFITM1 IFRD1 IL16 IL3RA IL4R ITGB4 KCNJ10 KIF21B KLF6 KLHL3 LCN2 LFNG MR1 MSMB MSX1 NLRC5 NME5 OAS1 OAS2 OAS3 OASL OBSL1 OLFM1 PAK1 PGCKA1 PHLDA3 PHLDB2 PIM2 PLA2G7 PLEKHB2 PLXND1 PROCR RAB37 RAB40A RASA4 RGS10 RIGI RND3 RNF150 RSAD2 SAMD9 SIDT1 SIRT4 SLC12A7 SLC2A3 SLC36A1 SNX10 SP110 SPA17 SPCS3 SSPN STARD5 STC1 SUSD1 SYT12 TAF1A TGFBR2 TM4SF1 TMEM163 TP53 TRIB3 TRPS1 TSC22D3 TSHZ2 TUBA3D TUBE1 UBA7 UHRF1 WWTR1 ZC3H6 ZNF23
Column: mmc4.xlsx-IFN-regulated_genes-Unnamed_1

Genes (129): ABCC8 ABCG2 AIF1L AK8 ANK1 ANKRD18B ANKRD31 ANXA8L1 APOL1 AQP4 ASPG ATP1A3 BCL11B BHLHE41 BIRC3 BST2 C19orf81 CACNA2D2 CCDC110 CCDC7 CCDC74B CCDC85A CCL5 CERCAM CERS1 CFD CHST11 CNTNAP3B CORIN CSRNP3 CTSK CUX2 CXCL10 CYFIP2 CYP2D6 CYP3A43 DDX60 DDX60L DNAJB9 DNAJC6 EAF2 ELAPOR1 FAM89A FBLN1 FCGRT GALNT12 GALNT14 GBP1 GBP2 GC GFPT2 GRIN2D GRPR H1-4 HAP1 HERC5 HOXA13 HPGD HRC IFI27 IFI44 IFI44L IFI6 IFIT1 IFIT2 IFIT3 IFIT5 IFITM1 IGF2 ISG15 ITGA1 KCNH2 KIAA2012 KIF21B KIF7 KLF2 KRTAP5-11 MDGA1 MPIG6B MSMB MSX1 MYL9 MYO1B OAS1 OAS2 OAS3 OASL OBSL1 ODAM OPN1SW PIK3R5 PIP PLAAT4 PLAGL1 PLXND1 POU2F3 PRSS1 RAET1L RASSF2 RCBTB2 RIGI RPP21 RSAD2 RSPH1 RUMY2 S1PR3 SAMD13 SAMD9 SHC2 SLC25A48 SLC2A3 SLCO2A1 SPON2 SSPN STING1 STOX1 SUSD2 SUSD4 SYNPO2L TAFA2 TGFB2 TMEM59L TMEM81 TNFAIP3 TRANK1 TUBA1A TUBB2A ZGLP1 ZMYND12
Column: mmc3.xlsx-iConvsiEaf2-Gene
Caption: combined knockdown of p53 and EAF2. The most differentially regulated genes are listed in **Supplemental Table S3**  Table S3.Differentially expressed genes identified in RNA-seq analysis of C4-2 cells treated with siRNA control (siCont), siEAF2, sip53, or concurrent siEAF2 and sip53 (siDouble)

Genes (82): AGXT ALOX12B ANKRD31 ARHGAP23 CDKN1A CDNF CORIN CPM CTSK CTTNBP2 CUX2 CXCL10 DDTL DIO3 DNAH17 DUSP15 EFHD1 EOMES FBXL13 FZD2 GATM GC GNMT GREB1L GREP1 H4C3 HIC1 HPCAL4 HRC HTR3A IFITM1 IGF2 KIAA2012 KRTAP5-11 LINGO1 LPO MEGF11 MKX MOV10L1 MSMB NPY1R NUTM2G ODAM PHLDA3 PIP PLA2G7 PLD1 PMP22 PRSS53 RAET1L RAPSN RSAD2 RSPH1 RUMY2 SCN5A SCN8A SEMA7A SLC18A2 SLC52A3 SLC6A9 SMIM47 SPATA18 SPATA6L SRPK3 SSPN STARD5 STEAP4 SYCE2 SYT2 TAFA2 TBX10 TG TGFBR2 TMEM92 TP53 TRPS1 TTN UBA7 UNC5CL USP51 VSTM4 ZMAT1
Column: mmc3.xlsx-iConvsiP53-Gene

Genes (87): ADAM28 ALOX12B ANK2 ANKRD31 ANXA8L1 AQP4 ARHGAP23 ARHGEF38 ARX BCL2L14 BIRC3 C10orf143 CC2D2B CDKN1A CDKN2B CFAP53 CORIN CPM CTTNBP2 CXCL10 CYP1B1 DEUP1 EFHD1 FHL2 FUT3 GASK1B GC GIPC3 GPNMB HOXB5 HRC IFIT1 IFIT3 IFITM1 INO80B IRX5 KCNT1 KRT73 LAMP3 LBH LCN2 LPO MDGA1 MMP24 MOV10L1 MRPS24 MSMB MUC1 MUC6 MYL9 NEGR1 NOS3 NPPC NUTM2G OAS1 OAS2 OASL ODAM OLFM1 PHGR1 PIP PKNOX2 PLXND1 RAET1L RCBTB2 RGS19 RHBG RSPH1 SAMD9 SCN8A SERPIND1 SLC1A1 SSPN STARD5 STC1 STUM SUSD2 TAFA2 TAS2R14 TENT5A TMEM92 TMTC1 TNFSF10 TPM4 ZBTB7C ZMAT1 ZP1
Column: mmc3.xlsx-iConvsMock-Gene

Genes (384): ABI3 ABLIM3 ABT1 ACADL ADAM12 ADRA1A AGT AHNAK2 AHRR AIF1L AK5 ALOX12 ALOX12B AMT ANK2 APLN APOL1 AQP11 ARC ARG2 ARHGAP23 ARMC12 AURKC B3GAT1 BACC1 BANK1 BHLHE41 BIRC3 BLOC1S4 BMERB1 BRI3BP BST2 C15orf61 C17orf100 C1S C22orf15 C2orf72 C9orf43 CA12 CA13 CARMIL2 CAVIN1 CBFB CC2D2B CCDC102A CCDC160 CCDC62 CCDC7 CCL5 CCNB3 CD302 CDC42EP2 CDH26 CDK5R1 CDK6 CDKN1A CDNF CDT1 CEBPB CERS1 CFAP157 CFAP251 CFAP300 CFAP70 CHAC1 CHPF CLSPN CLUL1 CMYA5 CNTNAP3B COL23A1 COL28A1 COL4A6 CORIN COX14 CPM CRYAB CSPG4 CSPG5 CTSK CTTNBP2 CUX2 CXCL10 DCST2 DDIT3 DDTL DDX60 DDX60L DEGS2 DERL3 DGCR6L DIO1 DIO3 DLEC1 DLX1 DNAAF11 DNAJA4 DNAJB7 DNAJC6 DNHD1 DPF1 DSCC1 DSE E2F2 EAF2 ECE2 EEF1AKMT2 EGF ELAPOR1 ELOVL7 EMC9 ENOX2 ENPP3 ENPP5 F5 FAM89A FBLN2 FBXO32 FBXO5 FDXR FMO4 FNDC4 FOXD4 FOXD4L5 FOXN1 FRMPD2 FTCD GAGE2A GALNTL6 GATM GBP1 GBP2 GC GCHFR GGT5 GLB1L2 GLIPR1L2 GNRH1 GP6 GPNMB GPR137C GPRC5B GPRIN2 GRID2IP GRPEL2 GRPR H1-4 H2BC18 HABP4 HEG1 HIC2 HNRNPA1L2 HOXB7 HOXC4 HRC HSPA1L ID1 IER5L IFI27 IFI44 IFI44L IFI6 IFIT1 IFIT2 IFIT3 IFITM1 IFRD1 IGSF21 IGSF9 IKBIP IL16 IL17RD IL3RA IL4R IPCEF1 IQCH IQCN IQUB ISX ITGAL ITGB4 JAZF1 JDP2 KANSL1L KCND1 KCNJ10 KCNK5 KIAA2012 KIF21B KIF7 KIRREL1 KLF6 KLHL3 L3MBTL4 LCN2 LFNG LMO3 LPO LRFN1 LSMEM1 MAB21L4 MAJIN MANEAL MEGF11 MICAL2 MLANA MOGS MOV10L1 MPIG6B MR1 MRAS MRM1 MRPL12 MSI1 MSMB MSX1 MTHFD2L MYL9 N4BP2L1 NAT16 NEK11 NEURL1 NFKBIE NHLRC4 NLGN3 NLRC5 NLRP1 NME5 NME9 NPIPB11 NPPC NPY1R NSG1 NTNG1 NUTM2G NXT2 OAS1 OAS2 OAS3 OASL OBSL1 ODAM OLFM1 PAK1 PARP6 PDZD7 PGBD5 PGCKA1 PGM2L1 PHLDA3 PHLDB2 PIGBOS1 PIM2 PIP PKMYT1 PLA2G4E PLA2G7 PLAAT4 PLEKHB2 PLPP2 PLXDC1 PLXND1 PNLIPRP3 POU2F3 PPAN PRICKLE2 PRKN PROCR PTCRA RAB37 RAB39A RAB40A RABL2A RAET1L RAPSN RASA4 RASAL3 RGS10 RIGI RINL RND3 RNF150 RNF180 RNF225 RPP21 RPP25 RSAD2 RSPH1 RUSC1 SAGE1 SAMD9 SAXO5 SCAMP5 SERPINB5 SFTPA2 SHBG SIDT1 SIRT4 SLC12A7 SLC22A31 SLC25A48 SLC2A3 SLC30A7 SLC34A3 SLC35B4 SLC36A1 SLC52A3 SLC71A2 SMIM47 SNX10 SP110 SPA17 SPATA18 SPCS3 SPIN2A SPNS2 SPON2 SRRM5 SSPN STARD5 STC1 STX1B SUSD1 SUSD2 SUSD4 SYNPO2L SYT12 SYT2 TAF1A TAFA2 TBX2 TCP11L2 TENM2 TERT TGFBR2 TM4SF1 TMEM127 TMEM163 TMEM191C TMEM198 TMEM201 TMEM45B TMEM64 TMEM81 TMEM8B TMEM92 TP53 TPH1 TPM4 TRIB3 TRIM66 TRPS1 TSC22D3 TSHZ2 TTC34 TTC9 TUBA3D TUBE1 UBA7 UHRF1 UNC5CL VEGFB VSTM4 VWCE WDR31 WDR97 WWTR1 ZC3H12D ZC3H6 ZGLP1 ZIK1 ZMAT1 ZNF214 ZNF23 ZNF319 ZNF385C ZNF502 ZNF610 ZNF616 ZNF774 ZNF805 ZSCAN18 ZSWIM5 ZYG11A
Column: mmc3.xlsx-iConvsDKD-Gene

Genes (242): ABCC8 ABCG2 ACADL ACSM1 ADAM12 ADAM7 ADCY5 ADGRB2 ADRA1A AGXT AIF1L ANK1 ANK2 ANKRD18B ANKRD44 ANTXR1 ANXA8L1 APOL1 AQP4 ARHGAP23 ARNT2 ATF3 ATP1A3 ATP2C2 ATP4B BBC3 BCAT1 BCL11B BEST1 BICD2 BST2 BTG2 C1R CACNA2D2 CCDC160 CCDC74B CCDC85A CCL5 CD302 CDH26 CDKN1A CDON CERCAM CERK CHST11 CLMB COL16A1 COL6A3 COLEC12 CPM CRISP3 CSRNP3 CTTNBP2 CXCL10 CYFIP2 CYP2D6 CYP39A1 CYP3A43 CYP4F8 DACT3 DAPK1 DCAF4L1 DDX60 DDX60L DIO3 DMAC2 DNAH17 DNAJB7 DNAJB9 DOCK11 DPYSL2 DSC1 DUS1L DUSP15 EDEM3 EFHD1 ENOX2 ENPP3 EOMES ERFE ERRFI1 FAHD2B FAM131C FAM89A FAS FBLN1 FBXL13 FMO4 FRAS1 FYN FZD2 GALNT12 GALNT14 GATM GBP1 GBP4 GC GFPT2 GJC3 GLDC GLI3 GNMT GPRC5B GREP1 GRPR HERC5 HOXA13 HOXA3 HOXA5 HPCAL4 HPGD HS6ST2 HSPA1L HTR3A IFI27 IFI44 IFI44L IFI6 IFIH1 IFIT1 IFIT2 IFIT3 IFITM1 IKBKE IL15 IL16 IL17C IL3RA INPP4B IPCEF1 ISG15 ITGB4 KANSL1L KCNH2 KCNQ1 KCNS3 KIF21B KIF5A KLF2 KLHL31 KRTAP5-11 LEPROT LHFPL5 LINGO1 LMX1B LRRC23 LRRC75A MAB21L4 MAK MAP2K6 MAST1 MDGA1 MKX MOV10L1 MSMB MUC6 MYBPC1 MYO1B NBL1 NDRG1 NEURL1 NMU NOD2 NPIPA5 OAS1 OAS2 OASL OBSL1 OSGIN1 PDX1 PIP PLA2G7 PLAAT4 PLCG2 PLD1 PLXND1 PRDM16 PRDM7 PRRT1 PRSS1 PTPN21 RAET1L RASD1 RASGRP1 RASSF2 RCBTB2 RIGI RRAGD RSAD2 S1PR3 SAMD5 SAMD9 SCN5A SCN8A SERPIND1 SGK1 SHC2 SHF SLC1A4 SLC26A3 SLC27A2 SLC2A3 SLCO2A1 SPATA18 SPATA6L SPON2 SRPK3 ST8SIA2 STEAP4 STING1 STOX1 SUSD2 SUSD4 SYNE1 SYNPO2L SYT17 SYT2 TBX10 TFB1M TG TGFA TGFB2 TGFB3 TGFBR2 TMEM127 TMEM163 TMEM191C TMEM229B TMEM59L TMEM81 TMEM92 TMPRSS11E TMTC1 TNFAIP3 TNIK TNS1 TP53 TRANK1 TTN TUBB2A UBE2L6 ZMYND12
Column: mmc3.xlsx-iEaf2vsiP53-Gene

Genes (154): ABCC8 ADAM7 ADRA2A AK8 ALDH1A1 ANK1 ANK2 ANKRD18B APOL1 ARC ARG2 ARHGAP23 ARNT2 ASPG ATF3 ATP1A3 ATXN1 AURKC BCAT1 BCL11B BCO2 BDH2 BEST1 BST2 CAMK2N1 CCDC149 CCL5 CDHR3 CDKN1A CERCAM CFAP221 CHAC1 CHST11 CMPK2 CNTNAP2 CNTNAP3B COL16A1 COL23A1 CPM CRABP2 CSRNP3 CTTNBP2 CXCL10 CYP3A43 DDX60 DEUP1 DNAJB9 DUSP15 EAF2 EFHD1 ELFN1 ENOX2 FAM89A FBLN1 FRAS1 FUT3 FUZ GALNT12 GARIN1B GBP1 GC GRIN2D H1-4 HLA-F HOXB9 HSD17B14 IFI27 IFI44 IFI44L IFI6 IFIT1 IFIT2 IFIT3 IFITM1 IL17C INO80B ISG15 ITGAL ITIH5 JAKMIP1 KCNH2 KCNT1 KIAA2012 KIF21B KLF2 KRT73 LAMP3 LBH LCN2 LGALS3BP LPO MAB21L4 MOV10L1 MPIG6B MSX1 MUC6 NEURL1 NFATC4 NOS3 NR2F1 OAS1 OAS2 OASL OBSL1 PCDHGA5 PCK2 PGCKA1 PHGR1 PHLDB2 PIP PLAAT4 PMAIP1 PRKN PRSS1 RAET1L RCBTB2 RHBG RIGI RSAD2 RYR3 SAMD9 SCN8A SHC2 SHF SLC1A3 SLC1A4 SLC25A48 SLC2A3 SLC6A9 SLC7A11 SMIM1 SNAI3 SPATA17 SRXN1 SSTR1 STEAP4 STING1 STOX1 SYNPO2L TCERG1L TGFB2 TMEM163 TMPRSS4 TNFSF10 TPM4 TRANK1 TUBA1A TUBB2A TVP23C TYW1B WDR93 ZBTB7C ZNF155 ZP1
Column: mmc3.xlsx-iEaf2vsMock-Gene

Genes (206): A1BG ABCC8 ABI3 ABT1 ACTRT3 ADAM12 ADCY5 ADRA1A AHNAK2 AHRR ALOX12 AMT ANK2 ANKRD18B APBA1 ARHGAP23 ATAD3C ATP6V1G2 B3GAT1 BACC1 BCL11B BMERB1 BRF2 BTG2 C19orf81 C22orf15 C9orf43 CALHM2 CAVIN1 CC2D2B CCT6B CD164L2 CD302 CD55 CDK6 CDKN1A CDNF CDRT4 CERS1 CFAP300 CHAC1 CHST15 CLDN8 CLIP3 CLSPN CMYA5 COL23A1 COL28A1 COL8A1 COMMD3 CORIN COX14 CPM CSRNP3 CTTNBP2 CUX2 CYP1A2 CYP2D6 DIO3 DLEC1 DNAH17 DNAJB7 DSCC1 DUSP15 ELFN1 ENPP3 F5 FAHD2B FAM24B FAS FBLN1 FBXO48 FBXO5 FCGRT FNDC4 FOXD4 FOXN1 FOXP3 FRMPD2 FRRS1L FTCD FUZ FYN GAGE2A GATD3 GATM GBP2 GCHFR GCNA GGT5 GLIPR1L2 GNRH1 GREP1 GRHL3 GRIK5 H4C16 HEG1 HIC2 HNRNPA1L2 HOXA13 HPCAL4 IER5L IFI44 IGFBP3 IGSF21 IKBIP IL15 IL17C IL3RA ISL2 JDP2 KCND1 KCNIP3 KCNIP4 KCNJ10 KDM4D KIF5A KLF2 KLHDC8B KLHL3 KRCC1 LONRF2 LPO LRFN1 LRRC75A LSMEM1 MAB21L4 MANEAL MCC MLANA MOV10L1 MRM1 MRPL12 NEURL1 NPIPA5 NPY1R NSG1 NUDT1 NXT2 OLFM1 PAK1 PAX1 PCDHGB6 PGBD5 PHLDA3 PKDREJ PLA2G4E PLA2G7 PLAAT4 PLAGL1 PNLIPRP3 POU5F1 PRICKLE2 PRSS1 PTCRA RAB39B RAB40A RAPSN RBKS RINL RNF150 RPS27L RSPH1 SAGE1 SCNN1G SCX SERPINB5 SERTAD4 SH3RF3 SHBG SHC2 SHF SIDT1 SLC52A3 SLC7A11 SPATA18 SRRM5 SRXN1 SSPN STOX1 SYNE1 SYT12 SYT2 TCP11L2 TERT THBS2 TMEM106A TMEM117 TMEM127 TMEM198 TMEM243 TMEM81 TMPRSS4 TP53 TPH1 TRPS1 TSPAN5 TUBA1A UNC5CL ZC3H12D ZGLP1 ZKSCAN7 ZMAT1 ZNF385C ZSCAN18 ZSWIM5
Column: mmc3.xlsx-iEaf2vsDKD-Gene

Genes (131): ABCG2 ADA2 ADAMTS1 ADGRB2 ALPK2 ANGPTL4 ANXA8L1 AQP4 ASCL2 CCL5 CDHR3 CDKN2B CHAC1 CMPK2 CORO1A CTSK CUX2 CXCL10 CYP1A2 CYP27B1 DEGS2 DENND2C DHRS2 DIO3 DNAJB7 EGFL8 EML6 EOMES EPB41L2 FAHD2B FAM131C FANCB GALNTL6 GASK1B GATM GBP4 GC GJB1 GLDC GLI3 GPNMB GREP1 HLA-F HOXA13 HOXA3 HOXC8 HPCAL4 HPGD HS6ST2 HTR3A IFIT1 IFIT3 IPCEF1 ISL2 ITIH5 JAKMIP1 KRT73 KRTAP5-11 KSR2 LCA5 LCN2 LEPROT LINGO1 LPCAT2 LRRC2 MAF MALL MAMLD1 MAN1A1 MAT1A MKX MRPS24 NBL1 NOS3 NR2F1 OAS2 OASL PDX1 PHLDB2 PLA2G4E PLA2G7 PLXND1 POLR1H RAET1L RAPSN RASD1 RHBG RMDN2 RSAD2 RUNX1 S100P S1PR3 SAMD5 SCN5A SEMA7A SERPINB8 SERPIND1 SHC4 SLC18A2 SLC1A1 SLC6A9 SLCO2A1 SLITRK6 SPATA18 STC1 SUSD4 TAS2R14 TBX10 TBX15 TENT5A TEX22 TGM2 TMEFF2 TMEM127 TMEM179 TMEM200C TMEM59L TMEM81 TMPRSS11E TMTC1 TNFSF10 TP53 TPM4 TTN TUBA1A TXLNB ULK4 UNC13A USP51 WDR93 ZBTB7C
Column: mmc3.xlsx-iP53vsMock-Gene

Genes (313): ABCG2 ABHD16A ACADL ADGRB2 ADRA1A AGT AHNAK2 AIF1L ALOX12 ANXA8L1 AP3B2 APOL1 ARHGAP11B ARL4C ASCL2 ATF3 ATP1A3 ATP4B AURKC B3GAT1 BACC1 BIRC3 BST2 C19orf81 C22orf15 C2orf72 C9orf43 CA13 CARMIL2 CBFB CC2D2B CCDC102A CCDC160 CCDC85A CCL5 CCNE2 CD302 CDH26 CDRT4 CDT1 CERK CERS1 CFAP157 CHAC1 CHST11 CLDN8 CLSPN CMYA5 CNTNAP2 COL16A1 COL23A1 COL28A1 COL4A6 COL8A1 COLEC12 CORIN CORO1A CSF1 CSPG5 CTTNBP2 CUX2 CXCL10 CYP4F8 DDX60 DDX60L DEGS2 DEUP1 DIO3 DNAAF10 DNAAF11 DNAH10 DNAH7 DNAJA4 DNAJB7 DNAJC6 DPF1 DSCC1 EAF2 EED EFNB3 EGFL8 ELAVL2 EMC9 ENOX2 EOMES FAM221B FAM24B FAM89A FANCB FBLN2 FBLN7 FBXL13 FBXO5 FLRT1 FMO4 FOXN1 FRMPD2 FRMPD3 FTCD GAGE2A GALNTL6 GATM GBP1 GBP2 GBP4 GC GCHFR GCM1 GDF9 GGT5 GJC1 GJC3 GLDC GLI3 GLIPR1L2 GLIS3 GPNMB GPRC5B GPRIN2 GREP1 GRID2IP GRPR H4C3 HABP4 HEG1 HIC2 HNRNPA1L2 HSPA1L HTR3A HTRA1 ICOSLG IFI27 IFI44 IFI44L IFI6 IFIT1 IFIT2 IFIT3 IFITM1 IGSF21 IGSF3 IKBIP IL16 IL17RD IL3RA INAVA IPCEF1 IQCN IQUB ISG15 ITGAL ITGB4 KANSL1L KCND1 KCNIP4 KCNJ10 KCNT1 KDM4D KIF21B KIRREL1 KITLG KLHL3 KLHL31 KLK1 KRTAP5-11 L3MBTL4 LBH LCN2 LHX2 LMO3 LOXL1 LRRC23 LSMEM1 MAK MAN1C1 MRAS MT1F MYBPC1 MYO1F NATD1 NBL1 NDRG1 NFKBIE NKPD1 NLRP1 NPPC NPTX2 OAS1 OAS2 OASL OBSL1 OLFM1 PCDHGB6 PGBD5 PGCKA1 PIP PKMYT1 PLAAT4 PLAGL1 PLCG2 PLXND1 PMP22 PNLIPRP3 POLR3GL PRICKLE2 PRKN PROCR PRSS53 PTPN21 RAB36 RAB37 RAD54L RAET1L RASD1 RASSF2 RCBTB2 RELT RGS10 RGS2 RIGI RMDN2 RND3 RPP21 RPP25 RSAD2 RSPH1 RTKN2 RUNX1 RUSC1 S1PR3 SAGE1 SAMD5 SAMD9 SAXO5 SCARF1 SCN5A SCNN1G SCUBE3 SCX SDF2L1 SEMA6C SERPIND1 SESN2 SH3BGR SIDT1 SIRT4 SLC18A2 SLC22A31 SLC25A21 SLC2A3 SLC30A7 SLC52A3 SLC5A4 SLCO2A1 SLITRK6 SNAI2 SOCS2 SPATA6L SPNS2 SPON2 SRPK3 SRRM5 ST8SIA2 STC1 STEAP4 SUSD2 SUSD4 SYNPO2L TBX10 TCP11L2 TERT TG TGFB2 TM4SF1 TM4SF18 TMC7 TMEM158 TMEM163 TMEM179 TMEM191C TMEM198 TMEM200C TMEM229B TMEM243 TMEM45B TMEM59L TMPRSS11E TMTC1 TOX2 TPH1 TPM4 TTC34 TTN TUBE1 TXLNB UHRF1 UNC5B UNC5CL USP51 VEGFB VWCE WNT3 WWTR1 ZC3H12D ZGLP1 ZIK1 ZNF214 ZNF23 ZNF319 ZNF385C ZNF502 ZNF616 ZYG11A
Column: mmc3.xlsx-iP53vsDKD-Gene

Genes (295): ACTL10 ADA2 ADAM12 ADRA1A AGT AHNAK2 AIF1L ALOX12 ANGPTL4 ANKS1B AP3B2 APOL1 ARC ARG2 ASPG ATAD3C ATF3 ATP6V1G2 ATXN7L2 AURKC B3GAT1 BBS12 BCHE BIN3 BMERB1 BST2 C10orf143 C15orf61 C17orf100 C2CD4D C2orf72 C9orf43 CAMK2N1 CARMIL2 CARMIL3 CAVIN1 CBFB CBX2 CCDC102A CCDC160 CCL5 CD302 CDH26 CDNF CDRT4 CERS1 CFAP410 CHAC1 CHPF CLDN8 CLDND2 CLUL1 CMYA5 CNTNAP2 CNTNAP3B COL16A1 COL18A1 COL23A1 COL28A1 CORIN COX14 CSF1 CSPG4 CTSK CUX2 CXCL10 CYP1A2 CYP3A43 CYP4F8 DDIT3 DDX60 DERL3 DEUP1 DGCR6L DIO3 DLX1 DNAJA4 DNAJB7 DNAJC6 DPF1 DSE EAF2 EBF2 EMC9 EML6 ENOX2 ENPP5 F5 FAHD2B FAM131C FAM24B FAM47E FAM89A FBLN2 FBXL13 FBXO32 FKBP7 FLRT1 FOXD4 FOXN1 FRMPD2 FTCD GAGE2A GATM GBP1 GBP2 GC GDF15 GGT5 GJB1 GLIPR1L2 GLIS3 GNRH1 GPR75 GREP1 GRID2IP GRPEL2 H4C16 HEG1 HIC2 HNRNPA1L2 HSPA1L HYDIN IFI27 IFI44 IFI44L IFI6 IFIT1 IFIT2 IFIT3 IFITM1 IGFBP3 IGSF21 IGSF9 IKBIP IL11RA IL3RA INO80B IQCN IQUB ISL2 ISX ITGAL ITGB4 JAKMIP1 JAZF1 KCND1 KCNIP4 KCNJ10 KCNT1 KIF21B KIF7 KITLG KLHDC8B KLHL3 KRT73 LAMP3 LBH LCA5 LCN2 LIME1 LMO3 LONRF2 LPXN LRRC2 LRRC73 LSMEM1 MAK MAN1A1 MANEAL MCC MESP1 MOGS MPIG6B MSX1 NAT16 NKPD1 NLGN3 NOS3 NPIPB11 NPR3 NPY1R NR2F1 NSG1 NTNG1 NXT2 OAS1 OAS2 OASL P3H2 PAK3 PEBP4 PGBD5 PGCKA1 PHLDB2 PHOSPHO1 PIGBOS1 PIP PLA2G4E PLA2G7 PLAAT4 PLPP2 PLXDC1 PNLIPRP3 POGLUT2 POU2F3 PPAN PPT2 PRKN PRR16 PXMP4 RAB39A RAB39B RAET1L RAPSN RASL11A RASSF5 RCBTB2 RGS10 RHBG RIGI RND3 RPP25 RSAD2 RUSC1 SAMD9 SCNN1G SCX SDF2L1 SERTAD4 SESN2 SFTPA2 SH3TC2 SHC4 SIDT1 SLC1A2 SLC1A3 SLC25A27 SLC25A48 SLC2A3 SLC30A7 SLC35G2 SLC52A3 SLC6A9 SP110 SPATA17 SPATA18 SPCS3 SPNS2 SRSF12 SUSD4 SYNPO2L SYT12 TCP11L2 TECTA TENM2 TENT5A TERT TGM2 TIAM2 TIGD7 TLCD5 TMEFF2 TMEM127 TMEM163 TMEM191C TMEM198 TMEM81 TMEM8B TNFSF10 TP53 TRANK1 TSPAN5 TTC34 TUBE1 TVP23A TYW1B ULBP1 UNC5CL UNC80 VEGFB WDR31 WNT3 ZBTB7C ZC3H12D ZC3H6 ZFP14 ZFR2 ZGLP1 ZNF214 ZNF222 ZNF23 ZNF319 ZNF385C ZNF726
Column: mmc3.xlsx-MockvsDKD-Gene

Genes (19): ACSL4 BFSP1 BHLHE41 BIRC3 C9orf43 CA12 CCL5 CXCL10 DIO3 FOXN1 GADD45A GAPDH GBP2 IL6 PERP PIP SSPN STAT3 UGT2B11
Column: mmc1.docx-0-Gene
Caption: respect to the GAPDH mRNA level. The sequences of primers used were listed in **Supplemental Table S1**  Table S1.Primers for qPCR

Paper: PMC5909677
